Gene lists read by software from the paper's tables and supplementary files (Rummagene). Names were converted to human gene symbols, whatever the organism studied; row order is not kept.

Genes (19): AEBP2, EED, JARID2, LCOR, MACROH2A1, MKI67, MTF2, PARP1, PHF1, PHF19, RBBP4, RBBP7, SCML2, SKIDA1, SMC1A, SSRP1, SUZ12, TOP1, TOP2A
Column: v1.xml-Table_1-Unnamed_0

Paper: PMC4308290
